Gene lists read by software from the paper's tables and supplementary files (Rummagene). Names were converted to human gene symbols, whatever the organism studied; row order is not kept.

Genes (14): ADRA2C, BCL3, COL9A2, DNAAF3, EML2, GIPR, HCN2, KDM7A, LRRC8D, MYH3, NEFM, PHLDB3, PLEKHG4, PPFIA4
Column: 13072_2020_Article_338.nxml--Gene
Caption: human genome and are enriched at genes involved in cell to cell interactions (Fig. **2**)  Human DNMT1-dependent genes altered by rotenoneMYH3PPFIA4COL9A2DNAAF3LRRC8DPLEKHG4ADRA2CEML2HCN2KDM7APHLDB3GIPRBCL3NEFM

Paper: PMC7076959
